Paper: PMC9032240
Gene lists read by software from the paper's tables and supplementary files (Rummagene). Names were converted to human gene symbols, whatever the organism studied; row order is not kept.

Column: ijms-23-04343.nxml--Current_Name
Caption: published literature were designed based on published nucleotide sequences. Primer sequences are detailed in **Table 2**  Primer sequences for RT-PCR analysis of rat and mouse S1P and LPA receptors in rat and mouse olfactory mucosa and rat-derived Odora cellsS1P1S1P2S1P3S1P4S1P5LPA1LPA2LPA3
Genes (8): S1PR2 LPAR2 LPAR3 LPAR1 S1PR4 S1PR1 S1PR3 S1PR5

Column: ijms-23-04343.nxml--Alternate_Name
Genes (5): LPAR2 S1PR1 S1PR2 S1PR3 BUD31
